Source: Rummagene, which extracts columns of genes from supplementary tables. Genes are given as human symbols even where the study used another organism, and not in the table's order.

Genes (13): SLC28A1, ABCC3, ABCC4, SLC29A1, SLCO2B1, SLC22A4, ABCG2, SLCO1B1, SLC29A2, SLC28A3, SLC28A2, SLC22A5, ABCC5
Column: 12951_2021_931_MOESM1_ESM.docx-0-Gene
Caption: malignancies such as placental site trophoblastic tumors, invasive moles, choriocarcinoma, and epithelioid trophoblastic tumors [**1**]  Additional file 1. Additional figures and table

Paper: PMC8207694
